Source: Rummagene, which extracts columns of genes from supplementary tables. Genes are given as human symbols even where the study used another organism, and not in the table's order.

Genes (19): CYP11A1, CYP17A1, CYP26B1, DHH, DMRT1, EMX2, ESR1, FSHR, GADD45G, GFRA1, IGF1R, LHX9, PDGFA, RSPO1, RSPO3, SOX3, SOX9, TRPV4, ZFPM2
Column: 12915_2025_2139_MOESM5_ESM.xlsx-Sheet1-Table_S5_Expression_profiles_of_sex-related_genes_at_three_gonad_developmental_stages; 12915_2025_2139_MOESM6_ESM.xlsx-gene_matrix-Table_S6_Correlations_and_R_values_for_gene_expression_patterns

Paper: PMC11776183
